Source: Rummagene, which extracts columns of genes from supplementary tables. Genes are given as human symbols even where the study used another organism, and not in the table's order.

Genes (7): ERCC5, E2F1, RB1, CDKN1A, GSTP1, XRCC1, GPX1
Column: 12885_2017_Article_3287.nxml--Feature
Caption: 10-fold cross-validation. The best classifier included transcript abundance values for 13 assays located on 1**2**  Classifier feature characteristicsE2F1ERCC5XRCC1GPX1TP63–2GSTP1CDKN1ATP53–2ERCC4–2RB1ERCC5–2KEAP1–2ERCC1–2

Genes (28): RB1, GSTM1, ERCC4, TFE3, E2F1, MYC, KEAP1, TP63, ERCC1, EGFR, MUC5B, TP53, XPA, BRCA1, TP73, ERCC5, CCND2, XRCC1, CAT, NFE2L2, OGG1, GPX1, CCN1, CEBPA, CDKN1A, GSTP1, CEBPG, GSTM4
Column: 12885_2017_3287_MOESM1_ESM.xlsx-ST1-Unnamed_5

Paper: PMC5412061
